Paper: PMC9869594 (part 1 of 2)
Gene lists read by software from the paper's tables and supplementary files (Rummagene). Names were converted to human gene symbols, whatever the organism studied; row order is not kept.

Column: 13046_2023_2598_MOESM2_ESM.xlsx-Table_S3-Gene_ID
Caption: and stored in liquid nitrogen till use. The patient information is summarised in Table S**1**  Additional file 2. Supplementary tables
Genes (197): ABCG1, ABR, ADAM19, AEBP1, AKT3, ANKH, ANPEP, ANXA1, AOPEP, APOE, AQP3, ARHGAP10, ATF3, ATP1B3, BACH2, BASP1, BGN, BHLHE40, BTG1, C1QA, C1QB, C1QC, C1R, C1S, CALD1, CAMK4, CCL19, CCN1, CCN2, CCSER1, CD163L1, CD44, CENPP, CHL1, CHODL, CHST11, CLDN4, CMIP, COL12A1, COL1A1, COL1A2, COL23A1, COL3A1, COL5A2, COL6A1, COL6A2, COL6A3, COL7A1, COTL1, CPED1, CTSC, CXCL10, CXCR4, CYTH1, CYTIP, DCN, DENND1A, DISC1, DOP1B, DST, DUSP1, DYSF, EGFR, EHF, EIF2AK2, ELF3, EPSTI1, FAT2, FBLN1, FBXL7, FCGBP, FCGR3A, FGD4, FLNA, FMNL2, FN1, FOS, FSTL1, FTH1, FYN, GNB4, GNGT1, HLA-DQB1, HLA-DRB1, HLA-DRB5, HMOX1, HS3ST2, IER3, IFI44, IFI44L, IGFBP7, IGLL5, IL20RB, IL7R, INSIG1, ISLR, ITGA2, ITGAX, ITGB4, JCHAIN, JUNB, KCNMA1, KREMEN1, KRT17, KSR1, LAMB3, LAMC2, LILRB5, LIMK2, LMNA, LUM, MAMDC2, MAN1A1, ME1, MECOM, MGLL, MGP, MME, MMP11, MMP19, MT2A, MTSS1, MX1, NAMPT, NAPA, NFKBIA, NRP1, PACSIN2, PADI2, PALD1, PARP9, PBX1, PDGFC, PFN1, PID1, PREX1, PRKCA, PRKG1, RAB31, RAPGEF5, RASGEF1B, RGL1, RND3, RNF152, RNF213, RORB, S100A11, S100A2, S100A8, S100A9, SAMD9L, SDC1, SELENOP, SERPINE1, SFRP4, SH3PXD2B, SH3RF3, SKI, SLC11A1, SLC16A10, SLC22A15, SLC2A3, SLC39A11, SLC7A11, SLC7A5, SLC9A9, SNTB1, SPARC, SPARCL1, SPP1, SRGN, STAT1, STXBP5L, SULF1, TACSTD2, TAGLN, TC2N, THBS1, THBS2, THEMIS, THSD4, TIMP1, TIMP3, TMEM259, TNFAIP2, TNFSF10, TRPM2, TSPAN14, TTC7A, UNC5B, UNC5C, USP36, WWP1, XAF1, ZBTB7C, ZFP36, ZNF618

Column: 13046_2023_2598_MOESM2_ESM.xlsx-Table_S3-Gene_name
Caption: and stored in liquid nitrogen till use. The patient information is summarised in Table S**1**  Additional file 2. Supplementary tables
Genes (207): ABCG1, ABR, ADAM19, AEBP1, AKT3, ANKH, ANPEP, ANXA1, AOPEP, APOE, AQP3, ARHGAP10, ATF3, ATP1B3, BACH2, BASP1, BGN, BHLHE40, BTG1, C1QA, C1QB, C1QC, C1R, C1S, CALD1, CAMK4, CCL19, CCN1, CCN2, CCSER1, CD163L1, CD44, CENPP, CHL1, CHODL, CHST11, CLDN4, CMIP, COL12A1, COL1A1, COL1A2, COL23A1, COL3A1, COL5A2, COL6A1, COL6A2, COL6A3, COL7A1, COTL1, CPED1, CTSC, CXCL10, CXCR4, CYTH1, CYTIP, DCN, DENND1A, DISC1, DOP1B, DST, DUSP1, DYSF, EGFR, EHF, EIF2AK2, ELF3, EPSTI1, FAT2, FBLN1, FBXL7, FCGBP, FCGR3A, FGD4, FLNA, FMNL2, FN1, FOS, FSTL1, FTH1, FYN, GNB4, GNGT1, HLA-DQB1, HLA-DRB1, HLA-DRB5, HMOX1, HS3ST2, IER3, IFI44, IFI44L, IGFBP7, IGLL5, IL20RB, IL7R, INSIG1, ISLR, ITGA2, ITGAX, ITGB4, JCHAIN, JUNB, KCNMA1, KREMEN1, KRT17, KSR1, LAMB3, LAMC2, LILRB5, LIMK2, LMNA, LUM, MAMDC2, MAN1A1, ME1, MECOM, MGLL, MGP, MME, MMP11, MMP19, MT-ATP6, MT-CO1, MT-CO2, MT-CO3, MT-CYB, MT-ND1, MT-ND2, MT-ND3, MT-ND4, MT-ND5, MT2A, MTSS1, MX1, NAMPT, NAPA, NFKBIA, NRP1, PACSIN2, PADI2, PALD1, PARP9, PBX1, PDGFC, PFN1, PID1, PREX1, PRKCA, PRKG1, RAB31, RAPGEF5, RASGEF1B, RGL1, RND3, RNF152, RNF213, RORB, S100A11, S100A2, S100A8, S100A9, SAMD9L, SDC1, SELENOP, SERPINE1, SFRP4, SH3PXD2B, SH3RF3, SKI, SLC11A1, SLC16A10, SLC22A15, SLC2A3, SLC39A11, SLC7A11, SLC7A5, SLC9A9, SNTB1, SPARC, SPARCL1, SPP1, SRGN, STAT1, STXBP5L, SULF1, TACSTD2, TAGLN, TC2N, THBS1, THBS2, THEMIS, THSD4, TIMP1, TIMP3, TMEM259, TNFAIP2, TNFSF10, TRPM2, TSPAN14, TTC7A, UNC5B, UNC5C, USP36, WWP1, XAF1, ZBTB7C, ZFP36, ZNF618

Column: 13046_2023_2598_MOESM2_ESM.xlsx-Table_S4-Gene_ID
Caption: and stored in liquid nitrogen till use. The patient information is summarised in Table S**1**  Additional file 2. Supplementary tables
Genes (470): ABCA13, ABCA6, ABCC3, ABLIM1, ACO1, ACOX1, ACSM3, ACTB, ACTR3C, ADAM19, ADAMDEC1, ADCY3, ADCY7, AFF3, AGAP1, AGL, AGPAT4, AIM2, AK2, AKIRIN2, AKR1A1, ALOX5AP, ALPK1, ANGEL1, ANK3, ANKH, ANKRD22, ANTXR1, ANTXR2, AOAH, AOPEP, APBB1IP, APOC1, APOL3, ARAP2, AREL1, ARHGAP25, ARHGAP31, ARHGAP42, ARHGDIB, ARHGEF11, ARHGEF28, ATF5, ATOX1, ATP13A2, ATP13A3, ATP8A1, AUTS2, BAIAP2L1, BCAT1, BIRC3, BLVRA, C1GALT1, C1RL, C1orf21, C1orf54, C2CD2, C3orf38, CACNA2D1, CALD1, CAMK2D, CAMKK2, CAT, CCDC170, CCSER1, CD109, CD14, CD163, CD163L1, CD274, CD300LF, CD38, CD84, CDKN2A, CGAS, CHMP5, CLCN5, CLIC2, CLIP4, CMKLR1, COBLL1, COL19A1, COL1A1, COL3A1, COTL1, CPED1, CR1, CR1L, CREBL2, CSK, CSTA, CTNND1, CTSC, CTSL, CXCL9, CYP27A1, CYSLTR2, CYTIP, DAPP1, DENND1B, DENND2B, DENND2D, DHRS3, DIPK1A, DLD, DOCK5, DOCK9, DRAM1, DRAM2, DSC3, DSG3, DSP, DUSP6, DYNC2H1, EEPD1, EGFR, EHF, EIF2AK1, ELL2, EMP2, ENAH, ENPP2, ENTPD1, ESRRG, EXT1, F13A1, FABP5, FAM20A, FAM20C, FARP1, FAT2, FBXW5, FCGBP, FCGR2A, FCHO2, FGD2, FGR, FHIP1A, FLVCR2, FNIP2, FRMD6, FUCA1, FUT8, FYB1, GAB3, GBP1, GBP4, GBP5, GCH1, GIMAP8, GNAO1, GNPTAB, GPAT3, GPR132, GPR155, GPR157, GRHL2, GRIP1, GSDMD, HAPLN3, HCK, HDAC9, HINT1, HIP1, HIVEP3, HK2, HLA-DPB1, HLA-DQA1, HLA-DQB1, HLA-F, HMGN3, HMOX1, HNMT, HS6ST1, HSPB1, IGF1R, IKBKE, IKZF2, IL10RA, IL13RA1, IL15RA, IL17RA, IL18, IL20RB, IL21R, IL2RA, IL4I1, IL6R, IL6ST, IL7R, INPP4B, IRAG2, IRF8, ITGA2, ITGA4, ITGA6, ITGA9, ITGB2, ITPKB, ITSN1, JAK3, JAML, KANK1, KAT2B, KAZN, KCNIP1, KCNMA1, KIAA1217, KMO, KRT13, KRT15, KRT19, KRT5, KRT6A, LAMA3, LAMB3, LARGE1, LCP1, LILRB4, LMNB1, LPCAT2, LRRK1, LSP1, LST1, LY96, LYZ, MADD, MAFB, MAGI1, MAGI3, MAMLD1, MAN1A1, MARCHF1, MARCHF3, MARK1, MAST4, MBOAT2, MCC, MCOLN2, ME1, MECOM, MEGF9, MEI1, MEIS1, MERTK, MICOS10, MILR1, MMP2, MMP9, MNDA, MPP1, MREG, MS4A4A, MS4A4E, MS4A6A, MTERF4, MTUS1, MUC4, MYO10, MYO6, NAAA, NADK, NBN, NCEH1, NCOA4, NDRG1, NECAP2, NEDD9, NEK6, NFE2L3, NOD2, NOL4L, NOS1AP, NPL, NR1H3, NR4A3, NRG1, NRG2, NSUN7, NUB1, OAZ2, OLFML2B, OLR1, OSBPL6, P2RY13, P2RY6, PADI2, PAK1, PALD1, PALLD, PAPSS2, PAQR3, PARD3, PARD3B, PARM1, PASK, PATJ, PBX1, PCDH7, PDCD1LG2, PDE4D, PDGFC, PERP, PFN1, PHC2, PID1, PLA2G2D, PLA2G4A, PLAC8, PLAGL1, PLAUR, PLBD1, PLCL1, PLEK, PLEKHG1, PNKD, POFUT3, POGLUT1, POU2F2, PPA1, PPCDC, PPFIBP1, PPM1H, PPP1R13B, PPP1R16B, PRKCA, PRKCB, PRKCD, PRKCI, PRKCZ, PSTPIP2, PTAFR, PTK2, PTPN13, PTPN14, PTPRF, PTPRK, RAB38, RAB39A, RAB7B, RAI14, RANBP17, RAP1GAP2, RAPGEF5, RASGRP1, RASSF2, RASSF4, RBFOX2, RBM19, RDX, RGL1, RIMS2, RIPOR2, RNASEH2B, ROBO1, RORA, RTCB, RTN1, RUFY3, RUNX3, S100A9, SAMD12, SAMD4A, SCARB1, SDK1, SDS, SELENOP, SEMA3A, SEMA4B, SEPTIN11, SERPINB13, SERPINB9, SERPINF1, SF3A1, SFN, SGPL1, SGTB, SH3BP5, SH3PXD2A, SINHCAF, SIRPB2, SKAP1, SLC11A1, SLC16A10, SLC17A5, SLC1A3, SLC1A4, SLC20A1, SLC22A23, SLC29A3, SLC2A6, SLC31A2, SLC35E3, SLC35G2, SLC38A1, SLC39A10, SLC40A1, SLC7A11, SLC7A6, SLC7A8, SLC8A1, SLC9A9, SLCO2B1, SMAD1, SMAD3, SMARCA2, SMCO4, SNX18, SNX20, SP140, SPECC1, SPI1, SPP1, SPRED1, ST18, STAT1, STIM2, STK17B, STXBP5L, SUB1, SULF2, SULT1C2, SVIL, SYNE2, TACSTD2, TANC1, TBC1D2, TBC1D9, TFEC, TFRC, TJP1, TKT, TMEM131L, TMEM138, TMEM156, TMEM163, TMEM176B, TMEM87B, TMSB10, TMSB4X, TNC, TNFRSF9, TNFSF10, TNS1, TOP6BL, TP63, TPRG1, TRAF2, TRAF3, TSHZ2, TTC38, TUBA1B, UBE2D1, UCK2, USP31, UVRAG, VAC14, VASP, VOPP1, WARS1, XKR4, XYLT1, YAP1, ZBTB46, ZDHHC14, ZDHHC18, ZFYVE28, ZMAT3, ZNF331, ZNRF2

Column: 13046_2023_2598_MOESM2_ESM.xlsx-Table_S4-Gene_Name; 13046_2023_2598_MOESM2_ESM.xlsx-Table_S4-Symbol
Caption: and stored in liquid nitrogen till use. The patient information is summarised in Table S**1**  Additional file 2. Supplementary tables
Genes (468): ABCA13, ABCA6, ABCC3, ABLIM1, ACO1, ACOX1, ACSM3, ACTB, ACTR3C, ADAM19, ADAMDEC1, ADCY3, ADCY7, AFF3, AGAP1, AGL, AGPAT4, AIM2, AK2, AKIRIN2, AKR1A1, ALOX5AP, ALPK1, ANGEL1, ANK3, ANKH, ANKRD22, ANTXR1, ANTXR2, AOAH, AOPEP, APBB1IP, APOC1, APOL3, ARAP2, AREL1, ARHGAP25, ARHGAP31, ARHGAP42, ARHGDIB, ARHGEF11, ARHGEF28, ATF5, ATOX1, ATP13A2, ATP13A3, ATP8A1, AUTS2, BAIAP2L1, BCAT1, BIRC3, BLVRA, C1GALT1, C1RL, C1orf21, C1orf54, C2CD2, C3orf38, CACNA2D1, CALD1, CAMK2D, CAMKK2, CAT, CCDC170, CCSER1, CD109, CD14, CD163, CD163L1, CD274, CD300LF, CD38, CD84, CDKN2A, CGAS, CHMP5, CLCN5, CLIC2, CLIP4, CMKLR1, COBLL1, COL19A1, COL1A1, COL3A1, COTL1, CPED1, CR1, CR1L, CREBL2, CSK, CSTA, CTNND1, CTSC, CTSL, CXCL9, CYP27A1, CYSLTR2, CYTIP, DAPP1, DENND1B, DENND2B, DENND2D, DHRS3, DIPK1A, DLD, DOCK5, DOCK9, DRAM1, DRAM2, DSC3, DSG3, DSP, DUSP6, DYNC2H1, EEPD1, EGFR, EHF, EIF2AK1, ELL2, EMP2, ENAH, ENPP2, ENTPD1, ESRRG, EXT1, F13A1, FABP5, FAM20A, FAM20C, FARP1, FAT2, FBXW5, FCGBP, FCGR2A, FCHO2, FGD2, FGR, FHIP1A, FLVCR2, FNIP2, FRMD6, FUCA1, FUT8, FYB1, GAB3, GBP1, GBP4, GBP5, GCH1, GIMAP8, GNAO1, GNPTAB, GPAT3, GPR132, GPR155, GPR157, GRHL2, GRIP1, GSDMD, HAPLN3, HCK, HDAC9, HINT1, HIP1, HIVEP3, HK2, HLA-DPB1, HLA-DQA1, HLA-DQB1, HLA-F, HMGN3, HMOX1, HNMT, HS6ST1, HSPB1, IGF1R, IKBKE, IKZF2, IL10RA, IL13RA1, IL15RA, IL17RA, IL18, IL20RB, IL21R, IL2RA, IL4I1, IL6R, IL6ST, IL7R, INPP4B, IRAG2, IRF8, ITGA2, ITGA4, ITGA6, ITGA9, ITGB2, ITPKB, ITSN1, JAK3, JAML, KANK1, KAT2B, KAZN, KCNIP1, KCNMA1, KIAA1217, KMO, KRT13, KRT15, KRT19, KRT5, KRT6A, LAMA3, LAMB3, LARGE1, LCP1, LILRB4, LMNB1, LPCAT2, LRRK1, LSP1, LST1, LY96, LYZ, MADD, MAFB, MAGI1, MAGI3, MAMLD1, MAN1A1, MARK1, MAST4, MBOAT2, MCC, MCOLN2, ME1, MECOM, MEGF9, MEI1, MEIS1, MERTK, MICOS10, MILR1, MMP2, MMP9, MNDA, MPP1, MREG, MS4A4A, MS4A4E, MS4A6A, MTERF4, MTUS1, MUC4, MYO10, MYO6, NAAA, NADK, NBN, NCEH1, NCOA4, NDRG1, NECAP2, NEDD9, NEK6, NFE2L3, NOD2, NOL4L, NOS1AP, NPL, NR1H3, NR4A3, NRG1, NRG2, NSUN7, NUB1, OAZ2, OLFML2B, OLR1, OSBPL6, P2RY13, P2RY6, PADI2, PAK1, PALD1, PALLD, PAPSS2, PAQR3, PARD3, PARD3B, PARM1, PASK, PATJ, PBX1, PCDH7, PDCD1LG2, PDE4D, PDGFC, PERP, PFN1, PHC2, PID1, PLA2G2D, PLA2G4A, PLAC8, PLAGL1, PLAUR, PLBD1, PLCL1, PLEK, PLEKHG1, PNKD, POFUT3, POGLUT1, POU2F2, PPA1, PPCDC, PPFIBP1, PPM1H, PPP1R13B, PPP1R16B, PRKCA, PRKCB, PRKCD, PRKCI, PRKCZ, PSTPIP2, PTAFR, PTK2, PTPN13, PTPN14, PTPRF, PTPRK, RAB38, RAB39A, RAB7B, RAI14, RANBP17, RAP1GAP2, RAPGEF5, RASGRP1, RASSF2, RASSF4, RBFOX2, RBM19, RDX, RGL1, RIMS2, RIPOR2, RNASEH2B, ROBO1, RORA, RTCB, RTN1, RUFY3, RUNX3, S100A9, SAMD12, SAMD4A, SCARB1, SDK1, SDS, SELENOP, SEMA3A, SEMA4B, SEPTIN11, SERPINB13, SERPINB9, SERPINF1, SF3A1, SFN, SGPL1, SGTB, SH3BP5, SH3PXD2A, SINHCAF, SIRPB2, SKAP1, SLC11A1, SLC16A10, SLC17A5, SLC1A3, SLC1A4, SLC20A1, SLC22A23, SLC29A3, SLC2A6, SLC31A2, SLC35E3, SLC35G2, SLC38A1, SLC39A10, SLC40A1, SLC7A11, SLC7A6, SLC7A8, SLC8A1, SLC9A9, SLCO2B1, SMAD1, SMAD3, SMARCA2, SMCO4, SNX18, SNX20, SP140, SPECC1, SPI1, SPP1, SPRED1, ST18, STAT1, STIM2, STK17B, STXBP5L, SUB1, SULF2, SULT1C2, SVIL, SYNE2, TACSTD2, TANC1, TBC1D2, TBC1D9, TFEC, TFRC, TJP1, TKT, TMEM131L, TMEM138, TMEM156, TMEM163, TMEM176B, TMEM87B, TMSB10, TMSB4X, TNC, TNFRSF9, TNFSF10, TNS1, TOP6BL, TP63, TPRG1, TRAF2, TRAF3, TSHZ2, TTC38, TUBA1B, UBE2D1, UCK2, USP31, UVRAG, VAC14, VASP, VOPP1, WARS1, XKR4, XYLT1, YAP1, ZBTB46, ZDHHC14, ZDHHC18, ZFYVE28, ZMAT3, ZNF331, ZNRF2

Column: 13046_2023_2598_MOESM2_ESM.xlsx-Table_S4-GeneID
Caption: and stored in liquid nitrogen till use. The patient information is summarised in Table S**1**  Additional file 2. Supplementary tables
Genes (44): AEBP1, AKT3, ANTXR1, ATP1B3, C1QA, C1QB, C1QC, CALD1, CCN2, CCSER1, CD163L1, COL1A1, COL1A2, COL3A1, COL6A2, CXCR4, F13A1, FYN, HLA-DRB1, HLA-DRB5, HMOX1, HS3ST2, IFI44L, IGLL5, LILRB5, LUM, ME1, MGLL, MGP, MMP11, MTSS1, PADI2, RUNX3, SELENOP, SFRP4, SH3PXD2B, SLC11A1, SLC16A10, SLC9A9, SPARC, STAT1, TNFAIP2, UNC5C, WWP1

Column: 13046_2023_2598_MOESM2_ESM.xlsx-Table_S4-GeneName
Caption: and stored in liquid nitrogen till use. The patient information is summarised in Table S**1**  Additional file 2. Supplementary tables
Genes (52): AEBP1, AKT3, ANTXR1, ATP1B3, C1QA, C1QB, C1QC, CALD1, CCN2, CCSER1, CD163L1, COL1A1, COL1A2, COL3A1, COL6A2, CXCR4, F13A1, FYN, HLA-DRB1, HLA-DRB5, HMOX1, HS3ST2, IFI44L, IGLL5, LILRB5, LUM, ME1, MGLL, MGP, MMP11, MT-ATP6, MT-CO1, MT-CO2, MT-CO3, MT-CYB, MT-ND1, MT-ND2, MT-ND4, MTSS1, PADI2, RUNX3, SELENOP, SFRP4, SH3PXD2B, SLC11A1, SLC16A10, SLC9A9, SPARC, STAT1, TNFAIP2, UNC5C, WWP1

Column: 13046_2023_2598_MOESM2_ESM.xlsx-Table_S4-GeneID_1
Caption: and stored in liquid nitrogen till use. The patient information is summarised in Table S**1**  Additional file 2. Supplementary tables
Genes (85): ACTG1, AEBP1, AKT3, ANPEP, AOPEP, ATF3, ATP1B3, C1QA, C1QB, C1QC, C1R, CALD1, CCN2, CCSER1, CD163L1, CENPP, CHL1, CHODL, CLDN4, COL12A1, COL1A1, COL1A2, COL3A1, COL6A1, COL6A2, COL6A3, COL7A1, CXCR4, DCN, DUSP1, EGFR, EHF, ELF3, FAT2, FBXL7, FGD4, FOS, GABRP, GNGT1, GRHL2, HLA-DRB5, HS3ST2, IFI44L, IGLL5, IL7R, ISLR, ITGA2, JCHAIN, JUNB, JUND, KANK1, KREMEN1, KRT16, KRT17, KRT7, LUM, MECOM, MGP, MME, MMP11, MT2A, MX1, NR4A1, PADI2, PARP9, PBX1, RANBP17, RND3, RNF152, RORB, S100A2, S100A8, SERPINE1, SFRP4, SH3RF3, SLC11A1, SLC2A3, SOX6, SPARC, STAT1, STXBP5L, THBS1, TIMP1, TNFSF10, ZBTB7C

Column: 13046_2023_2598_MOESM2_ESM.xlsx-Table_S4-GeneName_1
Caption: and stored in liquid nitrogen till use. The patient information is summarised in Table S**1**  Additional file 2. Supplementary tables
Genes (93): ACTG1, AEBP1, AKT3, ANPEP, AOPEP, ATF3, ATP1B3, C1QA, C1QB, C1QC, C1R, CALD1, CCN2, CCSER1, CD163L1, CENPP, CHL1, CHODL, CLDN4, COL12A1, COL1A1, COL1A2, COL3A1, COL6A1, COL6A2, COL6A3, COL7A1, CXCR4, DCN, DUSP1, EGFR, EHF, ELF3, FAT2, FBXL7, FGD4, FOS, GABRP, GNGT1, GRHL2, HLA-DRB5, HS3ST2, IFI44L, IGLL5, IL7R, ISLR, ITGA2, JCHAIN, JUNB, JUND, KANK1, KREMEN1, KRT16, KRT17, KRT7, LUM, MECOM, MGP, MME, MMP11, MT-ATP6, MT-CO1, MT-CO2, MT-CO3, MT-CYB, MT-ND1, MT-ND2, MT-ND4, MT2A, MX1, NR4A1, PADI2, PARP9, PBX1, RANBP17, RND3, RNF152, RORB, S100A2, S100A8, SERPINE1, SFRP4, SH3RF3, SLC11A1, SLC2A3, SOX6, SPARC, STAT1, STXBP5L, THBS1, TIMP1, TNFSF10, ZBTB7C

Column: 13046_2023_2598_MOESM2_ESM.xlsx-Table_S4-GeneID_2
Caption: and stored in liquid nitrogen till use. The patient information is summarised in Table S**1**  Additional file 2. Supplementary tables
Genes (50): ABCG1, ABR, AEBP1, AKT3, ANKH, ATP1B3, CCN2, CCSER1, CD163L1, COL1A1, COL1A2, COL3A1, COL6A2, DENND3, EPSTI1, FGD4, FLNA, FN1, HLA-DRB5, HMOX1, HS3ST2, IFI44L, IGLL5, IL7R, KSR1, LUM, MECOM, MGP, MMP11, MMP19, MMP9, MTSS1, MX1, NDRG1, PADI2, PID1, SELENOP, SFRP4, SH3RF3, SLC11A1, SLC7A11, SPARC, SPP1, STAT1, STXBP5L, TACSTD2, TRPM2, USP36, XAF1, ZNF618

Column: 13046_2023_2598_MOESM2_ESM.xlsx-Table_S4-GeneName_2
Caption: and stored in liquid nitrogen till use. The patient information is summarised in Table S**1**  Additional file 2. Supplementary tables
Genes (58): ABCG1, ABR, AEBP1, AKT3, ANKH, ATP1B3, CCN2, CCSER1, CD163L1, COL1A1, COL1A2, COL3A1, COL6A2, DENND3, EPSTI1, FGD4, FLNA, FN1, HLA-DRB5, HMOX1, HS3ST2, IFI44L, IGLL5, IL7R, KSR1, LUM, MECOM, MGP, MMP11, MMP19, MMP9, MT-ATP6, MT-CO1, MT-CO2, MT-CO3, MT-CYB, MT-ND1, MT-ND2, MT-ND4, MTSS1, MX1, NDRG1, PADI2, PID1, SELENOP, SFRP4, SH3RF3, SLC11A1, SLC7A11, SPARC, SPP1, STAT1, STXBP5L, TACSTD2, TRPM2, USP36, XAF1, ZNF618

Column: 13046_2023_2598_MOESM2_ESM.xlsx-Table_S4-GeneID_3
Caption: and stored in liquid nitrogen till use. The patient information is summarised in Table S**1**  Additional file 2. Supplementary tables
Genes (55): AEBP1, AKT3, ANKH, ANKRD22, ARHGAP10, C1QA, C1QB, C1QC, CCN2, CD44, CFL1, COL1A1, COL1A2, COL3A1, COTL1, CXCL10, CXCR4, EPSTI1, FCGBP, FGL2, FYN, GNAO1, HLA-DPA1, HLA-DQB1, HLA-DRB1, HLA-DRB5, IDO1, IFI44L, IGLL5, IL7R, ITGB2, LUM, MECOM, MGP, MMP11, MX1, NAMPT, PALD1, PFN1, PLAC8, S100A11, S100B, SLC2A3, SLC7A11, SPARC, STAT1, TCF7L2, TMSB10, TMSB4X, TNFSF10, TRPM2, TUBA1B, VEGFA, XAF1, XYLT1

Column: 13046_2023_2598_MOESM2_ESM.xlsx-Table_S4-GeneName_3
Caption: and stored in liquid nitrogen till use. The patient information is summarised in Table S**1**  Additional file 2. Supplementary tables
Genes (63): AEBP1, AKT3, ANKH, ANKRD22, ARHGAP10, C1QA, C1QB, C1QC, CCN2, CD44, CFL1, COL1A1, COL1A2, COL3A1, COTL1, CXCL10, CXCR4, EPSTI1, FCGBP, FGL2, FYN, GNAO1, HLA-DPA1, HLA-DQB1, HLA-DRB1, HLA-DRB5, IDO1, IFI44L, IGLL5, IL7R, ITGB2, LUM, MECOM, MGP, MMP11, MT-ATP6, MT-CO1, MT-CO2, MT-CO3, MT-CYB, MT-ND1, MT-ND2, MT-ND4, MX1, NAMPT, PALD1, PFN1, PLAC8, S100A11, S100B, SLC2A3, SLC7A11, SPARC, STAT1, TCF7L2, TMSB10, TMSB4X, TNFSF10, TRPM2, TUBA1B, VEGFA, XAF1, XYLT1

Column: 13046_2023_2598_MOESM2_ESM.xlsx-Table_S4-GeneID_5
Caption: and stored in liquid nitrogen till use. The patient information is summarised in Table S**1**  Additional file 2. Supplementary tables
Genes (989): ABCA6, ABCG1, ABI3, ABI3BP, ABO, ABR, ABTB2, ACADVL, ACP3, ACP5, ACTB, ACTG1, ADAM19, ADAM28, ADAM9, ADGRG5, ADIPOR2, AEBP1, AFMID, AGO4, AHNAK, AIF1, AIG1, AKT3, ALCAM, ALOX5AP, ALS2CL, ANK3, ANKH, ANKRD22, ANKRD28, ANKRD36C, ANTXR1, ANXA1, AOPEP, AP1G2, AP2S1, APOE, APOL2, APOO, APP, APRT, AQP3, ARF1, ARHGAP10, ARHGAP18, ARHGAP24, ARHGAP6, ARHGDIA, ARHGDIB, ARL4C, ARLN, ARPC1B, ARRDC3, ASPM, ATF3, ATF7IP2, ATG7, ATP13A4, ATP1B1, ATP1B3, ATP2B1, ATP5F1E, ATP5MC2, ATP5MC3, ATP6V0B, ATP6V0D1, ATP6V1F, ATP8A1, ATP9B, ATRNL1, ATXN1, AUH, AUTS2, AXL, B2M, BACH2, BAG3, BAIAP2L1, BANF1, BASP1, BCAR3, BCAT1, BHLHE40, BIRC3, BMP2K, BMPR1B, BRI3, BRIP1, BST2, BTG1, C1QA, C1QB, C1QC, C1R, C1S, CA12, CACNA2D1, CALD1, CALHM6, CALR, CAMK2D, CAMK4, CANX, CAPG, CAPN2, CBLB, CCDC12, CCDC14, CCDC200, CCDC91, CCL18, CCL19, CCL2, CCN1, CCN2, CCND1, CCNL1, CCNL2, CCSER1, CD14, CD163L1, CD226, CD2AP, CD44, CD48, CD74, CD80, CD81, CD84, CD9, CDC37, CDC42, CDC42BPA, CDC42EP4, CDH20, CDK10, CDK5RAP2, CDKN2A, CEBPD, CENPK, CENPP, CENPX, CEP170, CEP170B, CERS6, CFL1, CHCHD2, CHD2, CHL1, CHODL, CHST11, CIB1, CIITA, CIT, CLDN4, CLEC10A, CLEC2D, CLIC1, CLIC4, CLTC, CMIP, CNDP2, CNTNAP3B, COBLL1, COG5, COL12A1, COL16A1, COL1A1, COL1A2, COL23A1, COL3A1, COL5A2, COL6A1, COL6A2, COL6A3, COL7A1, COL8A1, COLEC12, COMP, COMT, CORO1A, COTL1, COX4I1, COXFA4L3, CPA6, CPED1, CR1, CRHBP, CSF2RA, CSNK1A1, CST3, CSTB, CTIF, CTSA, CTSC, CTSH, CTSK, CTSL, CTSS, CTSZ, CTTNBP2NL, CXCL1, CXCL10, CXCL8, CXCL9, CXCR4, CYBA, CYP7B1, CYTH1, CYTIP, DAB2IP, DAPK3, DBI, DCN, DDHD1, DDIT4, DDX5, DDX60, DDX60L, DENND1A, DENND2B, DENND3, DENND4A, DENND4C, DERA, DGLUCY, DISC1, DLEU7, DLG1, DMXL2, DNAAF9, DNAH14, DNAJB1, DNM2, DOCK1, DOCK8, DOP1B, DSE, DSG3, DST, DTNB, DUOX2, DUOXA2, DUSP1, DUSP5, DYNC2I2, DYNLL1, DYNLT1, DYSF, ECT2, EEF1A1, EEF1D, EEF2, EEFSEC, EEPD1, EFHD2, EFNA1, EFNA5, EGFR, EHBP1, EHBP1L1, EHF, EIF1, EIF2AK2, EIF4G1, EIPR1, ELF3, ELP4, EML4, EMP1, EMP2, EMP3, ENAH, EPAS1, EPB41L1, EPS15, EPS8L1, EPS8L2, EPSTI1, ERAP2, ERBB4, ERC1, ERC2, ERP29, ESR1, ESRP1, ETV5, EVPL, EYA2, EZR, F13A1, FABP5, FAM110B, FAM13A, FAM20A, FANCC, FARP1, FARS2, FAT2, FAU, FBLN1, FBXL7, FBXW5, FCER1G, FCGBP, FCGR1A, FCGR2B, FCGR3A, FCGRT, FCHO2, FCHSD2, FER, FGD2, FGD4, FGF7, FGFR1, FGL2, FGR, FHIT, FKBP5, FLNA, FLNB, FMNL2, FN1, FOS, FOSB, FOSL2, FOXN3, FOXO1, FOXO3, FRMD4A, FRMD4B, FRMD6, FRRS1, FSTL4, FTH1, FTL, FYN, GABRE, GABRP, GADD45B, GAK, GALM, GALNT10, GALNT2, GAPDH, GAS2L3, GBP1, GBP4, GBP5, GBX1, GCH1, GCNT1, GFOD1, GFRA2, GLUL, GNA12, GNA13, GNAI2, GNAO1, GNB4, GNG7, GNGT1, GOLGA8A, GPAT3, GPD2, GPHN, GPR155, GPR183, GPR34, GPR39, GPR65, GPR84, GPX4, GRHL2, GRIP1, GRK5, GRN, GSE1, GSN, GSTP1, GTF2IRD1, H2AZ1, H2AZ2, H3-3B, HDAC9, HGSNAT, HIF1A, HINT1, HIP1, HIVEP1, HK2, HLA-A, HLA-B, HLA-C, HLA-DPA1, HLA-DPB1, HLA-DQB1, HLA-DRA, HLA-DRB1, HLA-DRB5, HLA-E, HLTF, HMGN2, HMOX1, HRAS, HRH1, HS3ST2, HSP90AA1, HSP90AB1, HSPA1A, HSPA5, HSPA8, HSPB1, HSPG2, HSPH1, ID1, IDO1, IER2, IER3, IFI44, IFI44L, IFI6, IFNGR2, IGF1, IGLL5, IGSF6, IL17RA, IL1B, IL1RAPL2, IL20RB, IL7R, ILF3, IMMP2L, INF2, INPP1, INPP5D, INSIG1, IQCM, IQGAP2, IRF1, ISLR, ITGA1, ITGA2, ITGAX, ITGB2, ITGB4, ITM2B, ITPK1, ITPR1, ITSN1, JAK2, JAZF1, JCHAIN, JPT1, JUNB, JUND, KANK1, KATNAL2, KCNIP1, KCNMA1, KCNQ1, KCP, KCTD12, KDM4B, KIAA0930, KIAA1671, KIF13A, KIF14, KIF1B, KLF12, KLF6, KMO, KREMEN1, KRT13, KRT14, KRT15, KRT16, KRT17, KRT19, KRT5, KRT7, KSR1, LAMA5, LAMB3, LAMP1, LAMTOR1, LAMTOR4, LAP3, LAPTM5, LCP1, LDHA, LENG8, LGALS1, LGALS9, LGMN, LHPP, LILRB1, LILRB5, LIMK2, LINGO1, LIPH, LITAF, LLGL2, LMCD1, LMNA, LPCAT2, LRMDA, LRRFIP2, LRRK2, LSM4, LSM7, LST1, LTB, LTBP2, LUM, LYN, LYZ, MAFB, MAGI3, MAMDC2, MAML2, MAN1A1, MANBA, MAP3K6, MAPKAPK2, MARCKSL1, MAST4, MBD5, MBOAT2, MCC, ME1, MECOM, MFSD6, MGLL, MGMT, MGP, MGST1, MICAL2, MICAL3, MICOS10, MINK1, MKNK1, MME, MMP11, MMP19, MMP2, MMP28, MMP9, MMS22L, MNDA, MOB1A, MPP1, MPPED2, MPZL1, MRC1, MRPL3, MSI2, MSN, MT2A, MTCH1, MTSS1, MTUS1, MUC5B, MX1, MX2, MXD1, MYDGF, MYL12A, MYL6, MYO18A, MYO1D, MYO3A, MYO5A, MYOF, NAALADL2, NABP1, NAMPT, NAPA, NASP, NAV2, NCAPD2, NCF4, NCK1, NCKAP5, NDRG2, NEBL, NECTIN1, NEDD4L, NFE2L2, NFKBIA, NFKBID, NINL, NMD3, NMNAT3, NOTCH2, NPC2, NPFFR1, NPL, NR3C1, NR4A1, NR4A2, NR6A1, NRP1, NRP2, OGFRL1, OLFML3, OOEP, OTULINL, P2RY6, P3H2, P4HB, PACSIN2, PADI2, PAK1, PALD1, PAN3, PARD3, PARK7, PARP8, PARP9, PATJ, PBX1, PCBP2, PCSK5, PDCD10, PDCD4, PDE3B, PDE4DIP, PDE8A, PDGFC, PDIA3, PDIA6, PEAK1, PELI1, PER2, PERP, PFN1, PGGHG, PICALM, PID1, PIGR, PITPNA, PITPNC1, PKP1, PLAAT4, PLAC8, PLAU, PLCL1, PLEC, PLEK, PLEKHG5, PLEKHO1, PLIN2, PLPP1, PLXDC2, PLXNA2, PLXNB1, PLXNB2, PMM2, PMP22, POLQ, PPARG, PPARGC1B, PPFIBP1, PPFIBP2, PPIA, PPIB, PPP1R12B, PPP1R13B, PPP1R14B, PPP2R3A, PPP3CA, PPT1, PRDX1, PRELID1, PRELP, PREX1, PRIM2, PRKAG2, PRKCA, PRKCE, PRKG1, PRKN, PRRX1, PSAP, PSMB8, PSMB9, PSTPIP2, PTK2B, PTMA, PTPN14, PTPN18, PTPN22, PTPRC, PTPRK, PYCARD, RAB31, RAB7A, RAD51B, RAI1, RALA, RALGDS, RALGPS1, RAN, RANBP17, RAPGEF5, RAPH1, RARRES1, RASGEF1B, RB1, RBL1, RBMS2, RECQL4, REV3L, REX1BD, RFC3, RFTN1, RGL1, RGS10, RGS19, RGS6, RHEX, RHOA, RHOG, RHOH, RHOT2, RHOV, RIPOR2, RND3, RNF144B, RNF152, RNF213, ROBO1, ROR2, RORB, RPL10, RPL13, RPL14, RPL15, RPL19, RPL29, RPL32, RPL36AL, RPL41, RPL8, RPS15, RPS19, RPS2, RPS23, RPS24, RPS3, RPS4X, RPS6, RPS9, RRM2, RTN4, RUNX3, S100A10, S100A11, S100A14, S100A2, S100A4, S100A6, S100A7, S100A8, S100A9, S100B, S100Z, SAA1, SACK1A, SAMD4A, SAMD9L, SAP18, SARAF, SAT1, SCLT1, SCN9A, SCO2, SDC1, SDF2L1, SEC61B, SEL1L3, SELENOP, SEMA3C, SEMA4A, SERF2, SERINC5, SERP1, SERPINA1, SERPINB3, SERPINB9, SERPINE1, SESN1, SFN, SFRP4, SGK1, SH3BGRL3, SH3GLB2, SH3KBP1, SH3PXD2B, SH3RF3, SIGLEC10, SIGLEC12, SIPA1L1, SIPA1L3, SIRPA, SIVA1, SKAP1, SKI, SLAMF8, SLC11A1, SLC16A3, SLC22A15, SLC25A37, SLC25A5, SLC27A4, SLC2A3, SLC2A9, SLC31A1, SLC39A11, SLC41A2, SLC44A1, SLC7A1, SLC7A11, SLC7A5, SLC8A1, SLC9A9, SLCO3A1, SMC6, SMCO4, SMS, SNTB1, SNX29, SNX8, SORCS2, SOX6, SP110, SP140, SPARC, SPARCL1, SPATS2L, SPHK1, SPINT1, SPIRE1, SRD5A1, SRGAP3, SRGN, SRP14, SRSF2, SRSF9, SSBP3, SSH1, SSH3, ST18, ST3GAL1, ST6GAL1, ST8SIA1, STAT1, STAT4, STEAP1B, STK10, STK17B, STK25, STON2, STRBP, STX6, STXBP5L, SUFU, SULF1, SUSD4, SUSD6, SWAP70, SYNE2, SYTL3, TACSTD2, TAGLN, TANC1, TAP1, TBC1D22A, TBXAS1, TC2N, TCF20, TCF4, TENT4A, TFCP2L1, TFRC, TGFA, TGFBI, TGM2, THBS1, THBS2, THEMIS, THRB, THSD4, TIMP1, TIMP3, TJP1, TM7SF3, TMC5, TMCC3, TMED9, TMEM131L, TMEM176B, TMEM259, TMEM51, TMPRSS4, TMSB10, TMSB4X, TNC, TNFAIP2, TNFRSF14, TNFRSF25, TNFSF10, TNFSF13B, TPD52, TPI1, TPRG1, TPT1, TPTEP2-CSNK1E, TRAF4, TRERF1, TRIM26, TRIM56, TRPC6, TRPM2, TRPS1, TSC22D1, TSPAN14, TSPAN4, TSPO, TTC7A, TUBA1B, TUBB, TUBB4B, TXNIP, TXNRD1, TYMP, TYROBP, UBA52, UBB, UBC, UNC5B, UNC5C, UQCR10, USP36, UTRN, VAMP5, VAMP8, VASH1, VASP, VEGFA, VIM, VMP1, VPS9D1, VSIR, VSNL1, VWA8, WDPCP, WDR1, WDR6, WDR72, WIPF1, WNK2, WNT5B, WWP1, XAF1, XKR6, YAP1, YTHDC1, YWHAH, ZBTB20, ZBTB7C, ZDHHC14, ZEB2, ZFP36, ZMIZ1, ZMIZ2, ZMYM2, ZNF124, ZNF267, ZNF331, ZNF366, ZNF516, ZNF618, ZNF706, ZNRF3, ZXDC
